Paper: PMC13010386
Gene lists read by software from the paper's tables and supplementary files (Rummagene). Names were converted to human gene symbols, whatever the organism studied; row order is not kept.

Column: v1.xml-Table_1-Gene_Name
Genes (32): RORA, MEF2C, TREM2, CTSB, BLNK, FCER1G, HAVCR2, APOE, SORL1, RHOH, TNIP1, LILRB2, GPX3, TREM1, CLU, ACE, CD33, IKZF1, ABI3, ADAMTS4, PTK2B, TPBG, GRN, ANXA6, SPI1, INPP5D, ADAMTS1, ABCA1, TMEM106B, FOXF1, PICALM, FHL2
